Source: Rummagene, which extracts columns of genes from supplementary tables. Genes are given as human symbols even where the study used another organism, and not in the table's order.

Genes (26): CD69, CLEC11A, CLEC12A, CLEC12B, CLEC14A, CLEC18C, CLEC1A, CLEC1B, CLEC3A, CLEC3B, CLEC4A, CLEC4D, CLEC4G, CLEC5A, CLEC6A, CLEC7A, KIR2DL5A, KIR2DS1, KIR3DL1, KIR3DL2, KIR3DS1, KLRC1, KLRC2, KLRD1, KLRK1, NKG7
Column: 41467_2023_42161_MOESM6_ESM.xlsx-Supplementary_Figure_16-Unnamed_6
Caption: Source Data

Paper: PMC10587341
